Paper: PMC8548615
Gene lists read by software from the paper's tables and supplementary files (Rummagene). Names were converted to human gene symbols, whatever the organism studied; row order is not kept.

Column: Data_Sheet_1.docx-0-Gene
Caption: a Bio-Rad CFX96 PCR System using SYBR Green Master Mix (Takara) and gene-specific primers (**Table S1**)  Click here for additional data file
Genes (24): ACSL1, ACSS3, ATP5MK, DGAT2, DLK1, FABP3, FASN, HACD4, ITGA7, ITGB3, LIPE, LPL, PIK3AP1, PKN2, PNPLA2, PPIA, PPIB, PTK2, SCD, SREBF1, STK11, STRADB, UXT, ZBTB38
